Gene lists read by software from the paper's tables and supplementary files (Rummagene). Names were converted to human gene symbols, whatever the organism studied; row order is not kept.

Genes (25): EZH2, SF3B1, IDH1, ASXL1, SRSF2, DNMT3A, PTPN11, TP53, NPM1, FLT3, CEBPA, KRAS, U2AF1, WT1, BCOR, PDS5B, PHF6, TET2, JAK2, RAD21, NRAS, GATA2, RUNX1, IDH2, STAG2
Column: Table_4.xlsx-Sheet_1-gene1; Table_4.xlsx-Sheet_1-gene2
Caption: Click here for additional data file

Genes (15): TET2, KRAS, TP53, WT1, PTPN11, NRAS, IDH2, RUNX1, NPM1, IDH1, KIT, DNMT3A, U2AF1, CEBPA, FLT3
Column: Table_6.xlsx-Sheet_1-Small_tab-delimited_table_with_same_row_and_column_labels
Caption: Click here for additional data file

Genes (25): KRAS, TP53, NRAS, U2AF1, CEBPA, PTPN11, STAG2, KIT, SMC3, IDH2, EZH2, DNMT3A, SMC1A, IDH1, TET2, PHF6, TTN, PLCE1, WT1, NPM1, RAD21, FLT3, ASXL1, BRINP3, RUNX1
Column: Table_3.xlsx-Sheet_1-gene1; Table_3.xlsx-Sheet_1-gene2
Caption: Original data with somatic genomic interactions from TCGA and BeatAML cohorts (Figures 2C, D)   Click here for additional data file

Genes (14): TET2, DNMT3A, BCOR, RUNX1, STAG2, TP53, WT1, NPM1, CEBPA, NRAS, IDH1, IDH2, ASXL1, SRSF2
Column: Table_5.xlsx-Sheet1-Small_tab-delimited_table_with_same_row_and_column_labels
Caption: Original data used for Circos plot diagram (Figures 2A, B) from TCGA and BeatAML cohorts  Click here for additional data file

Paper: PMC8566372
